Paper: PMC11578798
Source: Rummagene, which extracts columns of genes from supplementary tables. Genes are given as human symbols even where the study used another organism, and not in the table's order.

Column: v1.xml-Table_1-Marker
Genes (52): VEGFA CXCL12 HGF IGF1 IGFBP3 MMP10 IGFBP7 CCL8 TNFRSF1A H2AX INHBA MMP13 MMP3 SPP1 MKI67 MMP1 GDF15 HMGB1 CXCL16 MMP12 MMP2 ICAM3 CCL4 CCL3 IGFBP4 FAS MAPK14 MMP9 CXCL8 CXCL1 BCL2 CXCL2 CSF2 CCL7 NFKB1 IL17A IGFBP5 TIMP2 LMNB1 IL7 ICAM1 PLAUR IGFBP2 CSF3 TNF IL6 CCL5 TP53BP1 TNFRSF1B CXCL10 CCL2 CSF1

Column: v1.xml-Table_1-HGNC_ID
Genes (61): TNFRSF1A MMP1 TIMP2 CSF3 IL6 IL1A PLAUR MKI67 CDKN2A CCL4 HMGB1 ICAM3 MMP12 MAPK14 CCL8 MMP3 IL17A CDKN1A CXCL2 CCL2 CSF2 HGF IL7 CDKN2B MMP2 IGFBP5 NFKB1 CCL5 IGFBP3 BCL2 CXCL8 SPP1 CXCL10 IFNG MMP13 IGF1 TNF CXCL12 CXCL16 IL1B MMP9 ICAM1 GDF15 MMP10 TGFB1 SERPINE1 VEGFA TP53BP1 CXCL1 TNFRSF1B LMNB1 IGFBP7 CCL7 IGFBP4 CCL3 CSF1 H2AX TP53 FAS INHBA IGFBP2
